Paper: PMC5020049
Gene lists read by software from the paper's tables and supplementary files (Rummagene). Names were converted to human gene symbols, whatever the organism studied; row order is not kept.

Column: fimmu-07-00350.nxml--Unnamed_0
Caption: GAPDH gene expression. The primer sequences used in the experiment are shown in Table **1**  Primers for inflammatory cytokines and T cell-specific transcript factorsIFN-γTNF-αIL-6IL-17AIL-4IL-10T-betGATA3RORγtFoxp3GAPDH
Genes (7): GAPDH, GATA3, IL10, IL17A, IL4, IL6, TBX21
